Paper: PMC6417201
Source: Rummagene, which extracts columns of genes from supplementary tables. Genes are given as human symbols even where the study used another organism, and not in the table's order.

Column: 12984_2019_Article_505.nxml--Unnamed_0
Caption: yrs. and ten control subjects (age: 48–65 yrs.) participated in this study [8, 9, **2**]  The results of statistics of control subjects (C1 – C10)SubjectsC1C2C3C4C5C6C7C8C9C10Mean
Genes (8): C12orf57, C2, C3, C4A, C5, C6, C7, C9
